Paper: PMC3428469
Source: Rummagene, which extracts columns of genes from supplementary tables. Genes are given as human symbols even where the study used another organism, and not in the table's order.

Column: v1.xml-Table_I-Subject
Genes (6): C2, C3, C4A, C5, C6, C7
